Paper: PMC9834298 (part 3 of 3)
Gene lists read by software from the paper's tables and supplementary files (Rummagene). Names were converted to human gene symbols, whatever the organism studied; row order is not kept.

Column: 41408_2023_787_MOESM6_ESM.xlsx-Exp2_DMSO_NCP_24hr-ensembl_gene
Caption: Supplemental Data S3
Genes (1212): ACTB THUMPD1 PAIP1 YIPF4 RAP1B ACSL4 FAM174A IFNAR2 PCBP2 CEBPG HSPD1 RPN1 RO60 DENND1B AAK1 HSPE1 PURB OSTC RPL24 S100A10 KLF10 HUWE1 DUT AGO2 TRIM56 MITD1 RSRC2 MICU1 DST PSMB1 HMBS BOD1L1 DTD1 CLCN3 CNIH4 FNTA HERPUD1 VPS35 FAM107B CHD4 UBA5 THBS1 AKAP12 UBE2B NAA38 LYN KPNB1 BRI3BP NCOR2 BEX2 GDF15 FBRS CLIP1 DDX17 MLF2 HEBP2 PDCD10 TAX1BP1 ATP6V0E1 TMEM123 PCBD1 ETF1 RPS3A NDUFB10 JUN COXFA4 CTNNB1 MRPL22 PDCD4 RAC1 BLOC1S2 SEPHS2 HLCS HBB MSI2 STIP1 SLC35F6 SLC1A4 GADD45A TLN1 CAPN2 ATP5ME PFDN2 ZNRD2 SENP6 IRAG2 NEDD4L JUND CD44 HMGCS1 GAPDH PTMA PPP2R5E SFT2D1 CCDC91 COPE DCUN1D1 PSMA4 PARM1 ANO10 NLRP11 PLXNC1 CAV1 CCNC RPL10 TMED2 ROMO1 MIA2 HNRNPU ARL8B PPDPF PCMTD1 CD27 CCNDBP1 PAK2 TRA2A ZFR TBC1D20 SRRM2 PCGF5 SOD1 ZBTB38 VMP1 BTF3 CALR LPIN2 TSPAN13 RAD23A CAST SLC25A38 CCDC59 SAT1 XPOT CHD1 CYLD NFAT5 HIVEP1 NIBAN1 ITSN2 UBXN1 CIRBP ATF5 KRTCAP2 IFRD1 PPP1R14B RABGGTB DNMT1 FLNA LUC7L3 UBE2I MARCKS IGFBP4 URI1 PCF11 IRAK1 NAPA RAD23B MEF2C PSMA1 RPS20 RPS12 RPS16 RSAD2 MDM4 ITGA6 MYL6B UBE2Z SEC61G GRSF1 RPN2 FAM50A EDF1 ITGA4 WIPF1 TRAF1 ARF1 GALNT7 MKRN1 TRIM58 BAZ1A SSR4 OSER1 ISCU TPX2 ATP5PD TMED9 BCL2 MKI67 REV3L PCMT1 SNU13 ZBTB20 INTS13 PMAIP1 EIF3J KLHL6 OGT ZFP36L1 TAGLN2 TP53 GABARAPL2 IARS1 ARPC5 EBNA1BP2 TSN RPL5 GLCCI1 PRR13 DDOST KPNA4 ARPC3 ZNF580 DRAM1 RGS13 RAB21 NUDT8 STK4 ASPM TBCA TYMP TBL1XR1 BROX LRRC59 MRFAP1 ISG15 RPL15 SLC30A4 ZDHHC2 IK NFKB1 TMED5 RC3H1 SLC25A37 TMED10 TUBA4A CNBP PFDN4 SLTM DPM3 PPIF PALM2AKAP2 IFI16 MSN MIMS2 PYROXD1 XPC GOLGB1 RPS24 DUSP5 H1-3 PPP4R3B AKIRIN2 MAGOHB RANBP1 CXCR4 PARP1 SHOC2 CHURC1 EPS15 PLEKHB2 SHMT2 TRA2B FADS1 TPM4 THSD7A STOM ZNF622 GLRX PABPC1L SPTBN1 WSB1 HSP90AA1 ST6GAL1 ATF4 PPIA BRAF RNF115 YWHAH EIF4G3 BTG1 PIERCE2 SUPV3L1 NACA JAK1 NDUFB6 SLITRK5 ZC3H13 NDUFB3 LAMTOR1 PHPT1 SNRPG ACTR2 HSBP1 BTF3L4 CDKN1A PPP1R15B LEPROT TXNDC15 GNA13 CRIP1 ODC1 INSR NFE2L1 GSTP1 NANS PDCD6IP CD79B FAM204A CALM2 ETV6 PMPCB SMG1 BNIP3L LARP1B NDUFA8 TMEM87A SMC3 TMSB4X ANKRD10 NFKBIA BZW1 ELL2 RACK1 CYTIP TSG101 AKAP8L PTPN6 UBE2J1 ANAPC11 SPAG9 RBM8A RPL13 SCNN1B SERPINB1 WTAP CDK2AP2 CBX4 PDK1 DNAAF2 DCAF13 ZNHIT1 AKR1A1 PRPF38B SLC41A2 H4C3 MTHFD2 CCNL1 PHF19 GNAS SCAF11 ZBTB43 SLC44A1 CHIC2 DCTN2 BNIP2 UBE2D3 HSPA9 SKP1 USP12 SARS1 SRSF11 CUL3 SERP1 LMAN2 NUP58 KLF6 JCHAIN RPL41 JPT1 ZEB1 PLEK TMEM263 EVI2B H3-3B S1PR2 GABARAPL1 RYBP CAMLG APEX1 CYRIA RRM2 RPS27 CHMP5 CREBRF RPL38 RHEB SPCS2 CLNS1A SELENOW RPL19 RAB9A CD53 SELENOM CDK14 DAD1 KTN1 CCDC71L GNG5 CALU EXOSC6 METAP2 ANKLE2 PAFAH1B1 UBL5 TMEM97 CD164 DNAJB14 HNRNPH1 CSNK2A2 PIM3 MAN1A2 CRELD2 BLTP3B BCL2L1 HAPSTR1 MESD FAM110D RPL37A SERINC1 APOL2 CCDC110 GPR160 C6orf62 ALG5 SAMD9L SSR2 OCIAD2 GTF2B CD74 CMC1 CD58 NCF2 COX7A2 EIF2AK4 JSRP1 EIF4E NSA2 RAB27A ECI1 FRA10AC1 SOS2 SYNGR2 CYBA UQCR11 TRIB3 RCN2 HSP90B1 JUNB LACC1 ERGIC3 RBM39 TSC22D3 NME1 CD9 POLE4 CDC42SE2 PECAM1 CDK13 LGALS1 RRBP1 CHMP2B CD38 EAF2 MACF1 WDR1 DR1 ACSL1 LRRFIP2 TNFAIP8 UQCRH ATF3 CIBAR2 ZC3H15 HERC4 DYNC1I2 NDUFS5 ACTG1 SRD5A3 RPS29 NDUFB8 DAAM1 MORF4L1 NUCLEOLIN LAMTOR5 HMGB1 H2AC6 EIF3A KCMF1 TCF12 SLC35B1 NPM3 SLC38A2 RPS6 MRPL41 MRPL55 RPS28 DNAJA1 TNFRSF13B TLE3 POLR3C SRM CHID1 P2RX4 FKBP11 PHYKPL DYNLT1 IRF1 RPL6 BACH1 U2SURP NDUFAF3 CNPY3 PSMA5 EIF5 ACBD6 CCSER2 FBXO32 CCR7 ARL6IP5 FNBP1 WDR45B ANKRD11 PHACTR2 VOPP1 PDXK CGGBP1 VEGFA C12orf57 RPS15 UBB PFN1 ARPP19 VAPA NFKBIZ WNK1 DDIT4 PEBP1 CLK1 GYPB PHF11 PSMD7 VASP PLEKHO1 JMY IER5 EIF1 EAPP PPP1CB SH3GLB1 IL2RG SBF1 COX4I1 ZNF655 GK USP8 RASSF6 COX17 SLC25A4 WDR43 RPS15A FGF2 UBE2K H1-2 N4BP2L2 DNAJC10 TES TXNRD1 CASP10 POLR2L PNISR LGALS3 CAMKK2 RPS21 WAC STMN1 CDC42 OTUD5 STRBP SLC4A1 RPS8 PTTG1 ANAPC16 RPL35A RPL36 ATP5F1D SNCA CMTM6 TMEM230 LOC122455342 ASCC1 DNAJC4 RPL21 S100A4 STAU1 REX1BD RUFY3 CHST7 BCL11A COPS5 SMARCE1 SFPQ HSPB1 MANF LIMD2 PLIN2 APPL1 LSM8 BID GTF3A RELB TCP1 RPS7 EIF3D MT2A COPB2 RPL9 ARRDC3 TGFBR3L DNPH1 FXYD5 SYS1 ZBTB7A ATP2B1 CREB3L2 POLR3K CCDC28A AMPD3 EIF2S2 RABAC1 YPEL5 LARS1 SEC13 RFC1 AKAP9 H2AJ MED13 EDEM2 TUBA1B ATP5PF BOLA3 HMGA1 CALM1 KMT2A BBC3 SRP72 HBQ1 ZNF451 NDUFB11 PPM1A HBG2 DEGS1 DENR TMEM106B SKIL CLTA BUD23 RCN1 DNAJC1 CXCL8 MT1E KIF5B CCDC12 PIGB HMOX1 OTUD1 GCLC KMT2E POLD2 PA2G4 CCPG1 GARS1 RAB39B RTF1 TNFAIP3 EPC1 DNAJC3 PRKDC BRD4 ERG28 GYPA SRP14 TENT5C NDUFB9 SRSF2 NFKB2 SLC25A3 MXD1 C1D CD79A LMNA PQBP1 SPCS1 UBE2E1 VKORC1 PPP4R3A MAFG ITGB1 NR3C1 TNFRSF12A B9D1 MAP4 PRELID3B SSR1 NRBP1 SGK1 PEA15 HBD MBTPS1 NEK1 COX8A TCF3 NSMAF MAN1A1 SDC1 SRSF5 RHOA S100A11 KLHL24 ARIH1 RAN ZC3H7A SRI PCBP1 ARF6 AHSP ARL1 LAPTM5 HMGB2 RIOK3 UBQLN1 GMPPA DCAF8 TMEM119 SPPL2A IGF1 RFFL TMEM258 UFSP2 B2M ICAM1 RSL24D1 MDM2 MRPS34 RNF11 PARP14 CTSC CD63 CFAP54 SSR3 PRDX1 CA1 RTN3 NECAP2 CNPY2 ARHGAP21 RPS19 NDUFS8 EIF3M UBE2D2 UBALD2 DBI KRAS NMRK1 FDPS IDH1 ERN1 GMPPB SNX9 CDC34 PLPP5 FHL1 TIMM8B KDELR1 RAB13 TIMM23 TXNDC11 KRCC1 ATP5MC3 TGOLN2 NUCB2 SLC2A1 IDH2 RPL18A CYSTM1 PITPNA NPC2 ZFAND5 ASXL1 TACC1 TMEM208 FLCN PHF20L1 GPX4 ATG12 NME4 SMAD2 FUT8 TNFRSF17 THRAP3 ATP6V1F WNT4 SMAP2 EBP SLC9A7 PGP GHITM SLC3A2 CD70 GSTO1 KDM5A CLDND1 SLC1A5 PPP1R12A SEC11C CENPF PDIA4 DNAJB6 GNB1 IDI1 MS4A1 ALG3 NOP58 RPA3 UFM1 ERLEC1 RPS27L YPEL3 ACP1 RTN4 DNAJC7 BUB3 POLH HBA1 ST3GAL6 SIVA1 KHDRBS1 NPM1 SQSTM1 CNPPD1 SLFN5 FAM162A COPZ2 RAB14 MAP3K2 NDFIP1 TCF25 LAX1 MLKL ACAP2 MYL12A CFLAR OGA TRAPPC6B OST4 KLF2 CKAP2 CEBPB POU2F2 IGF2R GRINA BST2 PTGES3 MAT2B DMGDH AKAP13 ENSA SMARCA5 NDUFAF2 RRAGC MYH9 DERA PYURF MIDEAS MBD4 HBM NT5DC2 P4HB SYPL1 RNF19B PPP1R15A CCDC85B TSPAN12 ZFYVE16 RNASEH2C CELF1 ARID1A RAB22A CHPF HBA2 SET DYNLRB1 CCDC69 SMIM26 PDE4B CSTB MED10 TMOD3 COX6B1 USP22 CIRSR CREBL2 JMJD1C CDKN3 PTMS EID1 TRAM2 UPP1 HARS1 PDIA6 DNAJB11 SPATS2 ABCA1 MAP3K20 LAMP3 RAB10 RBCK1 SUGT1 MZB1 YARS1 ABHD5 HDLBP EXOC5 PURA PRDM2 RBX1 STYXL1 RMND5A SOX5 TCP11L2 PDIA3 PPP2CA GNG7 RALGPS2 NPEPPS MIS18BP1 ST13 ABHD14A RPS27A DENND4A SYTL1 CSNK2A1 ANXA2 BAX SMC4 NAMPT RAB7A TMEM50A MMAB MRPL54 PPIB UBXN4 ANKRD40 TTC3 KDM6B EIF3H CCDC167 FTH1 COX7A2L PSMD6 TMEM238 PGM3 EIF1B HSPA8 PRXL2C SYVN1 TMBIM1 TLK1 BPGM ITM2C SCD HERPUD2 ARID4B ERH PLGRKT BMP2K RNPS1 DGAT2 CKAP4 MYL12B SUB1 CCND2 SART3 ATP6V1B2 DNAJA2 ADGRE5 HELLS NINJ1 MLEC MDK RPL39 NFIL3 COMMD3 NFE2L2 COMMD2 SF3B5 UBA2 NIFK MAP1LC3B2 H3-3A SF3B6 EIF4A1 POP5 PRDX2 STRN3 NDUFC1 PHB1 CLIC2 SEC11A PCNA CDC6 EIF2AK3 TIAL1 CLGN SNRPB2 PDGFA YWHAG RPL30 PSMG2 ARL4A RPL22L1 ANP32B CA2 OSBPL8 NPB TAF1D HEMGN TMPO VIM TOP1 BRI3 FXR1 SLC39A8 TNFRSF18 CAPZA2 POP7 PAICS N4BP1 BANF1 BLVRB NSRP1 AGPAT3 FMNL1 DCTD CSNK1A1 GNB2 COXFA4L3 TLK2 RPL32 SLC22A1 CCDC112 HNRNPK ETV5 TCEA1 ARHGDIB RCSD1 PIM1 UBE2A FUS FGFR1OP2 NCALD SNX6 C11orf58 NEB EP300 LRRC75A MMADHC USP9X RHOC MYDGF NFIX SBDS PRRC2C SYF2 CDC14B GOT1 ELF1 TPM3 MAP1LC3B FCRL5 GPX1 SLC8A1 OPTN ATP5MC1 AIMP1 ANXA5 CBX6 REL DAPP1 ZMAT3 CHCHD2 TIMP1 PIP4K2A CNOT6L TXNL1 CCNI RPL26 SAP18 EDEM1 OFD1 SELENOK SLAMF7 LTAP1 NDUFS4 TMEM160 PIK3CA MAGOH H1-10 STAG2 RAP2B NDUFA1 CD55 CCNH NIPBL SRPRA S100A6 SLC38A5 RPL36A UBR4 DRC9 NUDT1 GPBP1 ZMYND11 RALA CD320 WARS1 ADPRH RPL7 GCLM DDX5 POLR2G EIF6 COMMD6 CDC37L1 PCLAF LONP1 ABCB9 UBC DDIT3 C1QBP TNIP2 RB1CC1 MEAF6 CCDC88A XBP1 RAB30 TNRC6B HNRNPC CLPTM1L GFPT1 SON SPCS3 PBDC1 TOP2A RSF1 MORC3 RPL3 RPL13A UQCRQ SDCBP TMCC2 USP3 VPS26A HNRNPH3 PSMA7 TMEM205 IFIH1 GTPBP2 TMBIM6 YWHAZ ANXA7 NCOA4 COPS2 KDELR2 KIF20B COX5B PNRC1 BLNK CAPZA1 TXNIP CD151 KCNK12 CREB3 RPL37 UBR2 ARPC4 QPRT TSLIG3A ROCK1 BUD31 PRDX4 MRPS10 CTNNAL1 PUS7L ACTR3 PCNP XPO7 MGAT2 SDF2L1 SLC38A1 TMEM147 LACTB LMAN1 TPD52 TIMMDC1 RTL8A CNTRL FNIP1 HNRNPDL FTL VCP HM13 TNFRSF10B

Column: 41408_2023_787_MOESM6_ESM.xlsx-Exp2_DMSO_NCP_24hr-HGNC
Caption: Supplemental Data S3
Genes (1222): CREBRF SON FAM162A TPX2 IDH1 RASSF6 PTMA SAT1 HBB TXNDC15 AGO2 IFIH1 RPL6 NDUFB6 RAB27A RPL19 ATF4 ARPP19 COPS5 SLC25A3 NEDD4L H1-10 MSI2 ACBD6 UQCRQ CD151 EDF1 MIA2 SDCBP ZBTB43 PIERCE2 MAGOH TBL1XR1 MRPL22 IFNAR2 CCDC85B POLD2 KIF5B CD79B UBB EDEM2 PCMT1 SRSF2 MTHFD2 ZBTB38 RPL18A RAB10 COPS2 CLTA STRN3 BAZ1A IRAK1 MRPS34 FAM107B RACK1 MAP1LC3B AIMP1 NDUFC1 MYDGF CCNC BCL2L1 SPATS2 DERA RTN3 NME4 AKAP9 TMEM205 ANAPC11 FXYD5 SMIM26 COMMD3 MED10 ANO10 SLC35B1 AKIRIN2 ARL4A SUGT1 RANBP1 SRPRA CFAP54 CIBAR2 ZFR TUBA1B CFLAR SLC4A1 PCMTD1 FBRS TMED5 PCNA MACF1 GYPA HNRNPC CRIP1 EIF5 RAB21 H1-3 PSMG2 SNRPG SMG1 TNFRSF18 GK PARM1 RPL36 CALM2 MAP4 EVI2B MRPS10 H1-2 SH3GLB1 EIF3D CA1 ATP5F1D TSG101 ERH PFDN4 HELLS RNPS1 HARS1 POLE4 BLOC1S2 PLXNC1 FCRL5 PPIF HSPE1 YWHAG PIGB GTF3A MANF MBD4 OST4 OGT LMAN1 ABCB9 SLITRK5 NCOR2 CD27 FMNL1 S100A10 NSRP1 BCL11A N4BP2L2 EIF1 TMED10 RTF1 RPS28 RPS19 NFE2L1 RBX1 RRM2 SSR2 DDX17 DNAJB14 ATF3 DDX5 RALA C6orf62 SNU13 NCALD SARS1 RGS13 TIMM23 POLR2L MRPL41 SLC8A1 SART3 COX7A2 EBP GPX4 GSTO1 NAA38 NDUFB8 P4HB CUL3 CDC14B CHD4 COPB2 JSRP1 YWHAH TRIM56 SMAD2 PAIP1 GCLC LONP1 CD63 FNBP1 EIF2S2 WDR45B EDEM1 PCNP HSP90B1 TOP2A ACSL1 SHMT2 HBM TMEM238 PLPP5 HMGB2 MZB1 NSMAF EID1 PURA MLEC NFKB1 EIF4E SLC2A1 ITSN2 RPL13A TXNDC11 PTMS CCDC28A CHST7 RAB30 COX17 CDK13 KRCC1 SRSF11 PRRC2C PHF20L1 CCR7 IFRD1 RAB39B TNFRSF10B DNAJC4 JAK1 TMEM258 PAICS TRIB3 CD9 CDC42 SNCA BACH1 PLEK SQSTM1 CD44 PRPF38B CAMKK2 RABAC1 RBCK1 RAN ANP32B TIMP1 CHMP2B BANF1 NFKBIZ ABCA1 PCBP1 ETV6 PARP1 HMGB1 GALNT7 PRDM2 GMPPB STMN1 TNFRSF12A PRDX1 BNIP3L TMEM87A CSTB TNRC6B RUFY3 CALU BZW1 PNISR OTUD5 PDIA4 SMC4 ZFAND5 PLGRKT COXFA4 ZC3H7A RCN1 NUDT1 CNPPD1 CD55 USP3 NPM1 PPP1R14B FADS1 IL2RG UBXN4 COX5B ARHGDIB NDFIP1 SLC1A5 CHURC1 UBQLN1 PHF19 MT-CO3 H3-3A TCF12 SELENOK HEBP2 SEPHS2 PMAIP1 URI1 PRDX4 RRBP1 SSR3 USP12 RHOC NPM3 PURB LGALS1 CREB3 IER5 RAB9A RPS7 EIF3M ATP5MC3 MAP3K2 CLK1 ZBTB7A ERG28 TSLIG3A SMC3 LIMD2 RPL9 ACTR3 ACTR2 U2SURP UBXN1 LPIN2 SLC39A8 THBS1 LAMTOR5 GNAS HDLBP ARL6IP5 SRI PTTG1 ETV5 HSBP1 TGFBR3L ITGB1 CYSTM1 NINJ1 PFDN2 H3-3B CBX6 HERPUD2 FXR1 DNAJC1 CAST PIM1 BPGM GTPBP2 UBA5 LARS1 PPP1R12A HSPD1 MAN1A1 NIPBL IFI16 MYL12B LRRC75A HBQ1 FAM110D EXOSC6 COMMD6 WARS1 BTG1 MS4A1 ZNF580 PDIA6 DEGS1 CEBPG CHCHD2 PITPNA TMEM97 KPNB1 CTNNB1 H2AC6 THSD7A ARIH1 SLC44A1 PNRC1 HMBS GHITM NLRP11 MIS18BP1 FLNA TAGLN2 CNTRL RELB SUB1 USP8 WIPF1 TSC22D3 ATP2B1 TXNIP MRFAP1 ATP5PF ITM2C TES CMC1 CHID1 GRSF1 GABARAPL1 PIK3CA XPC CA2 EP300 FAM174A C1D ASCC1 COX4I1 NPC2 PSMA5 UBC RPL5 CDKN1A CDC6 ACTG1 ARPC4 PIM3 KRAS PBDC1 PCBP2 JMJD1C ELF1 TMPO INSR PUS7L SNRPB2 FKBP11 CMTM6 RPL36A GOLGB1 SLAMF7 TMCC2 LSM8 PDIA3 CAPZA1 PLEKHB2 CYTIP KHDRBS1 C12orf57 JPT1 TMEM230 GYPB UBE2K KLHL24 BCL2 TAX1BP1 STRBP CLIC2 HSPA8 SLC25A37 SRP72 RSAD2 MMADHC OFD1 OTUD1 MAP3K20 WTAP UBALD2 GRINA NDUFS5 ARID1A SYS1 ELL2 YARS1 CCNI NDUFB10 HSP90AA1 TMEM50A DAD1 OGA APOL2 YPEL5 ARID4B NIFK RPL3 NUCB2 BOLA3 RFFL EIF6 ENSA RABGGTB ATP6V1F LRRFIP2 RPS27A RNF11 MRPL55 ARL8B DUT ATP6V0E1 PQBP1 RPS16 PPP1R15A HERPUD1 RPL37A CCDC12 NPB NFKB2 DNAJC7 MAGOHB RPL32 DCUN1D1 SPAG9 TCP11L2 RPS20 CKAP2 HEMGN ZMYND11 ANAPC16 BLVRB KMT2E DRC9 WSB1 VCP PSMA4 BUD23 SF3B6 HBA1 TRA2B UBE2I RNASEH2C SMARCA5 RHOA CCSER2 RNF115 ROCK1 RAB13 FDPS COMMD2 ADPRH RBM8A FBXO32 MKI67 CNPY2 BEX2 EIF2AK4 SFPQ RPS21 SF3B5 ERN1 TMOD3 VKORC1 MIMS2 MKRN1 RPS27 MGAT2 VAPA POP7 PLEKHO1 RAC1 XBP1 EIF3H BTF3L4 HIVEP1 MLF2 SOS2 RPS6 TSPAN12 HM13 RC3H1 PSMA1 DNAJB6 RO60 MICU1 NFKBIA YIPF4 RAD23B JCHAIN SGK1 MT-ATP6 BAX UBR4 KCNK12 SCNN1B YPEL3 CYBA NR3C1 HSPB1 YWHAZ GNB2 FGF2 FAM50A ATP5MC1 MDM2 JUND NUCLEOLIN PHACTR2 DR1 MORF4L1 RMND5A ZNHIT1 CNIH4 PYURF PABPC1L MAN1A2 RPL13 MT1E CLGN JUN AMPD3 UBE2D2 FTL UQCRH POLR3K EIF3J DCTN2 CCDC112 TSN KPNA4 RAB22A TMEM106B SLC9A7 TLK1 TOP1 GLRX FNTA TMEM160 COPE SHOC2 RSL24D1 EPC1 RPL24 DYNLT1 MYL12A TRIM58 TBC1D20 TIAL1 NDUFS4 BRI3 EPS15 FLCN SEC11C TNFAIP3 SET CREBL2 LACC1 PPDPF CLCN3 CSNK2A1 SRM SLC38A1 ANKRD11 PDK1 FUT8 GFPT1 SPTBN1 FUS TMEM119 HNRNPK ZMAT3 POLR2G CAPZA2 CDC42SE2 DNAAF2 PSMD7 TMBIM1 STK4 SEC13 CD79A QPRT GNA13 SPCS1 GABARAPL2 APPL1 CKAP4 FAM204A PALM2AKAP2 SOX5 DAPP1 RAB14 RTN4 C11orf58 PRR13 LACTB KLHL6 PSMA7 RPL15 ANXA5 SPCS2 EAF2 KDM6B ATP5PD RPL21 SLC38A2 RPA3 MRPL54 SOD2 SDF2L1 SSR4 KDELR2 NDUFA8 IRF1 ISG15 TMED9 VASP N4BP1 MAFG TPD52 PARP14 VIM SSR1 ZFP36L1 IDI1 MT-ND4L S1PR2 NECAP2 BOD1L1 KIF20B CSNK2A2 RPL26 CDKN3 PEBP1 MDM4 GPX1 CHMP5 MEAF6 HMGA1 RBM39 SRRM2 GNB1 PCLAF HERC4 RPS29 ITGA4 OSER1 STOM ETF1 NDUFA1 ARHGAP21 CLPTM1L CSNK1A1 NFIL3 UBL5 HBA2 VOPP1 SYTL1 ODC1 ASXL1 CYLD DNMT1 NDUFB3 MEF2C PSMD6 NAPA LAPTM5 ARF1 STAG2 CCDC71L RALGPS2 STAU1 UBR2 AHSP KDELR1 CNBP XPOT CIRSR SDC1 TRAPPC6B ST6GAL1 CREB3L2 NRBP1 NDUFS8 BRD4 MT-CYB DNAJB11 SLC25A4 HNRNPU ECI1 AKR1A1 COX8A PPP4R3B RYBP CXCL8 CAPN2 RAP2B PCGF5 CD74 PDE4B PEA15 CBX4 HMOX1 CHPF CNPY3 PDCD6IP ZEB1 SCAF11 TMEM123 RPL10 GPBP1 EXOC5 MBTPS1 REX1BD MT-ATP8 CYRIA ADGRE5 ST13 LMNA RPS3A PTPN6 PRELID3B DCAF13 CCNDBP1 LRRC59 OSBPL8 DENND1B TNFAIP8 GCLM RPN2 TPM3 PTGES3 FNIP1 PIP4K2A KLF10 RPL7 SLC3A2 MT-ND5 PPIB KLF6 CTSC LARP1B SPPL2A MT-ND2 UBE2B TMEM147 PRDX2 CCNL1 PDCD10 NFAT5 FGFR1OP2 BROX CD164 PHF11 DNAJC3 COPZ2 RTL8A CRELD2 TP53 NCF2 NDUFB11 STYXL1 CIRBP SENP6 GPR160 PSMB1 BUD31 CHIC2 H4C3 PPP1CB CLDND1 TMSB4X MSN PPP2R5E WDR1 PPP2CA DRAM1 PHPT1 ISCU TNIP2 BLNK ATP5ME UBA2 NPEPPS TLK2 STIP1 PFN1 NAMPT TCF3 CELF1 TXNRD1 WNT4 SOD1 DYNC1I2 ATP6V1B2 B9D1 ATF5 PPIA KRTCAP2 MORC3 ST3GAL6 NCOA4 MAP1LC3B2 TLE3 HSPA9 PYROXD1 GNG7 CALR JMY RPS27L NANS TIMMDC1 ERGIC3 BTF3 LTAP1 MT2A VEGFA SYNGR2 TNFRSF13B CCDC59 HNRNPH1 MIDEAS CCDC167 ACSL4 PDGFA GDF15 S100A4 RPL37 KMT2A AKAP8L IRAG2 PPP1R15B EIF4G3 THRAP3 BID TPM4 SYPL1 NUP58 POLH VMP1 PGP OCIAD2 CD320 TRAM2 KDM5A WAC INTS13 CASP10 MMAB MT-ND3 HLCS SLC38A5 FRA10AC1 TTC3 IGF1 UBE2D3 UFM1 RAD23A DNPH1 SLC35F6 FTH1 POLR3C ABHD14A XPO7 CXCR4 PGM3 UBE2Z PPM1A ABHD5 HNRNPDL ZBTB20 RB1CC1 VPS35 CD70 RSRC2 CCPG1 LMAN2 DST ANKLE2 SCD ACAP2 PPP4R3A NMRK1 CCND2 GMPPA USP22 CD38 WNK1 LYN HUWE1 RNF19B SRD5A3 DTD1 CLNS1A COX7A2L TIMM8B RPL35A RFC1 GSTP1 TGOLN2 ZC3H15 POU2F2 CDK2AP2 DDIT3 ICAM1 ALG3 CCDC69 CAV1 MAT2B SERP1 MITD1 LAX1 LGALS3 PDCD4 RPL30 SRSF5 HMGCS1 TRAF1 SNX9 BRI3BP PRXL2C TCP1 EIF4A1 USP9X SLC22A1 UBE2A ARF6 DYNLRB1 RPL39 POP5 ZNF655 OPTN SLC30A4 SEC61G NOP58 PCF11 SLFN5 TSPAN13 ATG12 RRAGC LEPROT BLTP3B SELENOM SBF1 BNIP2 PHYKPL CDK14 MXD1 CCDC110 HBG2 RPS24 NDUFAF2 RPL41 DDIT4 SNX6 SYF2 TUBA4A PHB1 SAMD9L IGFBP4 DMGDH RPS15A NUDT8 UQCR11 BRAF MLKL RSF1 FHL1 DGAT2 CLIP1 GADD45A MT-ND4 TBCA DCAF8 GTF2B MDK ROMO1 IGF2R DDOST NEK1 NACA MARCKS HBD SFT2D1 RCN2 UPP1 CD53 RPL38 MYH9 NME1 P2RX4 TENT5C SUPV3L1 SEC11A CDC34 PECAM1 IARS1 PAK2 RIOK3 ZNF622 ZDHHC2 BBC3 S100A6 NSA2 ARPC3 ANKRD40 LUC7L3 SBDS DNAJA2 DNAJA1 JUNB ARL1 ACTB SERPINB1 NEB CCDC91 DBI AAK1 TMBIM6 ZNRD2 SMAP2 SKIL C1QBP APEX1 RPN1 S100A11 PRKDC EAPP CTNNAL1 COXFA4L3 SAP18 HAPSTR1 TMEM208 MYL6B SLC41A2 ERLEC1 UBE2J1 PLIN2 NIBAN1 RPS15 REV3L NFIX DENND4A EBNA1BP2 NFE2L2 TXNL1 PAFAH1B1 PCBD1 REL CALM1 BMP2K DNAJC10 CGGBP1 ANXA7 EIF2AK3 SKP1 CCDC88A CAMLG TCEA1 DCTD RPL22L1 TMEM263 RAP1B ACP1 IK SLC25A38 TRA2A RHEB DAAM1 GOT1 SLC1A4 TNFRSF17 B2M TACC1 BST2 TMED2 MESD AGPAT3 LAMTOR1 CEBPB DPM3 ITGA6 MED13 GAPDH DENR ARPC5 THUMPD1 TLN1 ZFYVE16 TYMP CCNH ZNF451 CHD1 RPS12 PA2G4 OSTC ZC3H13 ANXA2 VPS26A EIF3A RCSD1 KTN1 GNG5 CENPF SPCS3 SIVA1 ALG5 GARS1 AKAP12 GLCCI1 NT5DC2 WDR43 H2AJ TAF1D CDC37L1 SLTM SRP14 PMPCB METAP2 UBE2E1 BUB3 KCMF1 RPS8 PDXK SELENOW SYVN1 ARRDC3 CD58 UFSP2 CNOT6L DUSP5 HNRNPH3 SERINC1 RAB7A EIF1B LAMP3 MT-ND1 NDUFAF3 NDUFB9 SMARCE1 IDH2 AKAP13 ANKRD10 KLF2 ASPM COX6B1 TCF25
